Paper: PMC5651844 (part 4 of 4)
Source: Rummagene, which extracts columns of genes from supplementary tables. Genes are given as human symbols even where the study used another organism, and not in the table's order.

Column: 41467_2017_1173_MOESM10_ESM.xlsx-ZZZ3_occupied_genes-Unnamed_9
Caption: 10 upregulated genes enriched in two pathways (Supplementary Fig. 5e, f and Supplementary Data **7**)  Supplementary Data 7
Genes (136): PDRG1 MTMR9 ZNF276 ATXN7L2 ALG3 SERTAD1 EIF4A2 YARS1 VPS39 CDKN2A ITPKC ADGRL1 AP3D1 HMGXB3 AGO3 TSPAN10 KCTD10 RBBP9 KCTD2 EIF4E2 APOE DTX2 SLC35H1 TNPO1 STARD3 PCYT1A LMAN2 DPY19L4 FBXW8 WDR25 DSTYK CHN2 VWA8 BCAT2 KDM5A TP53INP2 PLPP6 TATDN3 STK3 IGHMBP2 QPCTL TMEM129 PUS10 SEMA3A TECPR1 HOXA9 H2AC6 STX16 STK10 SLC17A5 CRCP VGLL4 VPS9D1 PPM1H AP3S2 SEC22B SLC20A2 GOLM2 TRIP4 NBPF8 CSTPP1 GOSR2 GFM2 PHF20 ZER1 WARS1 ADPRHL1 DLGAP4 OTUD7B UBAC2 IGF2BP2 RELB SHARPIN ZBTB11 GOLGA3 BRF2 EME2 TUBB2A MAP2K5 NR1H2 ZFP30 FEM1B ANKRD40 PFKM RAP2C BRWD3 TECPR2 UBA5 TMEM242 C16orf46 TBC1D13 VCPIP1 UQCC6 VTI1A NPLOC4 TM9SF3 ZNF791 TVP23B ZNF622 ANKLE2 BAZ2A UBE3B SNX16 RFXANK STX6 TYW5 PLEKHM3 ACOT13 RGS5 MINPP1 SLC39A13 C8orf33 GBP3 AEBP2 WDR11 IPPK WDR31 POLR3B PTPN21 ZNF646 FBXL15 ACP2 SLC33A1 NTM GBA1 VPS13B RSPH3 ERCC6L2 SUPT7L BLOC1S6 KDM4A GXYLT1 SAMD4B ZFR JRK C12orf76
